Paper: PMC2795945
Gene lists read by software from the paper's tables and supplementary files (Rummagene). Names were converted to human gene symbols, whatever the organism studied; row order is not kept.

Column: 1753-6561-3-S7-S46.nxml--Unnamed_0
Genes (12): SUMF1 RASGEF1B BAZ1B CELSR2 ACAA2 CETP MTPN PSRC1 LPL PSMA5 RORA LIPG
